Gene lists read by software from the paper's tables and supplementary files (Rummagene). Names were converted to human gene symbols, whatever the organism studied; row order is not kept.

Genes (31): GNPDA2 NEGR1 BDNF CADM2 MC4R MTIF3 TNNI3K TFAP2B FANCL SH2B1 SLC39A8 DNAJC27 NRXN3 TMEM160 SEC16B KCTD15 PRKD1 GPRC5B FAIM2 MAP2K5 PTBP2 ZNF608 ETV5 LINGO2 FTO LRP1B NUDT3 RPL27A QPCTL MTCH2 TMEM18
Column: 12864_2013_6065_MOESM1_ESM.xls-Table_freq_sig-Unnamed_30
Caption: Speliotes and colleagues [9]. The meta-analyses identified 32 SNPs reaching genome-wide significance (p < 5x**1**)  Additional file 1: Table S1: Association results of 32 BMI SNPs. (XLS 76 KB)

Genes (13): FTO LRP1B FANCL ZNF608 PTBP2 GPRC5B MTIF3 DNAJC27 NRXN3 GNPDA2 RPL27A BDNF ETV5
Column: 12864_2013_6065_MOESM1_ESM.xls-proxy_SNPs-Unnamed_23
Caption: Speliotes and colleagues [9]. The meta-analyses identified 32 SNPs reaching genome-wide significance (p < 5x**1**)  Additional file 1: Table S1: Association results of 32 BMI SNPs. (XLS 76 KB)

Paper: PMC4035084
